Paper: PMC9472381
Source: Rummagene, which extracts columns of genes from supplementary tables. Genes are given as human symbols even where the study used another organism, and not in the table's order.

Column: v1.xml-TABLE_1-TREATMENTS
Genes (11): IL1R1, CXCR2, TNFRSF11B, CXCR5, TNFSF14, CCR2, CCL4, IL13, IL27, CCR10, TNFSF4
